Source: Rummagene, which extracts columns of genes from supplementary tables. Genes are given as human symbols even where the study used another organism, and not in the table's order.

Genes (9): ADAM10, ABCA7, PSEN2, C6, C4A, APP, C5, C3, C2
Column: Table_1.DOCX-0-SAMPLE
Caption: Click here for additional data file

Paper: PMC5097921
